Paper: PMC11960636
Source: Rummagene, which extracts columns of genes from supplementary tables. Genes are given as human symbols even where the study used another organism, and not in the table's order.

Column: mmc3.pdf-0-Genes
Genes (48): AHSG, ALPL, AMBN, AMELY, ARSL, BGLAP, BMP1, BMP2, BMP3, BMP4, BMP5, BMP6, BMP7, CALCR, CASR, CDH11, COL10A1, COL11A1, COL12A1, COL14A1, COL15A1, COL16A1, COL17A1, COL18A1, COL19A1, COL1A1, COL1A2, COL2A1, COL3A1, COL4A3, COL4A4, COL4A5, COL5A1, COL7A1, COL9A2, COMP, CSF2, CSF3, DMP1, EGF, EGFR, ENAM, FGF1, FGF2, FGF3, FGFR1, GUSB, HPRT1

Column: mmc3.pdf-1-FGFR2
Genes (43): DSPP, FGFR3, FLT1, GDF10, IBSP, IGF1, IGF1R, IGF2, MGP, MINPP1, MMP13, MMP2, MMP8, MSX1, MSX2, PDGFA, PHEX, RUNX2, SMAD1, SMAD2, SMAD3, SMAD4, SMAD5, SMAD6, SMAD7, SMAD9, SOST, SOX9, SPP1, STATH, TFIP11, TGFB1, TGFB2, TGFB3, TGFBR1, TGFBR2, TUFT1, TWIST1, TWIST2, VDR, VEGFA, VEGFB, VEGFC
